Paper: PMC3181965
Gene lists read by software from the paper's tables and supplementary files (Rummagene). Names were converted to human gene symbols, whatever the organism studied; row order is not kept.

Column: DialoguesClinNeurosci-13-63.nxml--Gene
Caption: Summary of data survey by Horstmann and Binder.13(abbreviation)Genes with replicated evidence from studies with a total N of more than 2000FKBP5GRIK4HTR2AGenes with replicated evidence from studies with a total Nof less than 2000COMTHTR1ABDNFTPH1GNB3Genes with at least one independent replication and a total Nof less than 1000TPH2CRHR1MAOADTNBP1SLCA2NR3C1ACEHTR6PD1A, PDE11A
Genes (15): TPH1, DTNBP1, GNB3, MAOA, BDNF, COMT, HTR6, NR3C1, FKBP5, ACE, CRHR1, HTR1A, HTR2A, GRIK4, TPH2
